Paper: PMC8287326
Source: Rummagene, which extracts columns of genes from supplementary tables. Genes are given as human symbols even where the study used another organism, and not in the table's order.

Column: fimmu-12-647805.nxml--Immune_marker
Caption: an FDR-adjusted p-value of <0.10, of which nine had a FDR-adjusted p-value <0.05 ( **Table 2**)  Immune markers in relation to HIV statusCCL25SLAMF1OSMPDL1IL18R1CCL28TRANCECXCL10TNFRSF9FGF21FGF19CD8AIL13EN-RAGELAPTGFbeta1
Genes (14): CCL25, CCL28, CD274, CD8A, CXCL10, FGF19, FGF21, IL13, IL18R1, OSM, S100A12, SLAMF1, TNFRSF9, TNFSF11
